Paper: PMC10755490
Gene lists read by software from the paper's tables and supplementary files (Rummagene). Names were converted to human gene symbols, whatever the organism studied; row order is not kept.

Column: mmc1.xlsx-GO_Biological_Process_Terms-Unnamed_5
Caption: Multimedia component 1
Genes (5): COPB2, GOLGA2, SEC13, SEC16B, TBC1D8B

Column: mmc1.xlsx-GO_Biological_Process_Terms-Unnamed_6
Caption: Multimedia component 1
Genes (7): ATP8B2, COPA, COPB2, GOLPH3, SAR1A, SEC16B, SEC23A

Column: mmc1.xlsx-GO_Biological_Process_Terms-Unnamed_7
Caption: Multimedia component 1
Genes (8): CDC50B, COPA, GOLGA5, GOLPH3, MAPK15, MYO18A, SEC13, SEC24A

Column: mmc1.xlsx-GO_Biological_Process_Terms-Unnamed_8
Caption: Multimedia component 1
Genes (10): COG6, COPA, COPB1, GOLGA2, SAR1A, SEC13, SEC23A, SEC23IP, TM9SF4, TRIP11

Column: mmc1.xlsx-GO_Biological_Process_Terms-Unnamed_9
Caption: Multimedia component 1
Genes (7): COG5, COPZ2, GOLGA5, SAR1A, SEC23A, SEC23IP, TBC1D20

Column: mmc1.xlsx-GO_Biological_Process_Terms-Unnamed_10
Caption: Multimedia component 1
Genes (7): COPB1, GOLPH3, HFE, KDELR2, SEC24A, SEC31A, TBC1D20

Column: mmc1.xlsx-GO_Biological_Process_Terms-Unnamed_11
Caption: Multimedia component 1
Genes (6): ATP8B2, COG6, COPZ2, GOLGA5, KDELR3, TBC1D20

Column: mmc1.xlsx-GO_Biological_Process_Terms-Unnamed_12
Caption: Multimedia component 1
Genes (6): COPG1, MYO18A, SAR1A, SEC22B, TBC1D20, TVP23B

Column: mmc1.xlsx-GO_Biological_Process_Terms-Unnamed_13
Caption: Multimedia component 1
Genes (7): COG5, HDAC6, MYO18A, RAB33B, SEC22B, SEC31A, TRIP11

Column: mmc1.xlsx-GO_Biological_Process_Terms-Unnamed_14
Caption: Multimedia component 1
Genes (6): ARCN1, ARFGAP1, PRKD1, PROS1, SEC31A, TRIP11

Column: mmc1.xlsx-GO_Biological_Process_Terms-Unnamed_15
Caption: Multimedia component 1
Genes (5): COPB1, PRKD1, RCN3, SCYL1, SEC22B
